Gene lists read by software from the paper's tables and supplementary files (Rummagene). Names were converted to human gene symbols, whatever the organism studied; row order is not kept.

Genes (13): CD47, CSF1, TLR7, CXCL12, CSF1R, CXCR4, HDAC9, CCR2, CCR5, CD40, CCL2, IDO1, TREM2
Column: thnov15p7378.nxml-Table_1-Target

Paper: PMC12315823
